Paper: PMC12301841
Source: Rummagene, which extracts columns of genes from supplementary tables. Genes are given as human symbols even where the study used another organism, and not in the table's order.

Column: mmc1.xlsx-S1_Full_results_discovery-Protein; mmc1.xlsx-S2_Discov_CTRL_vs_T2D-Protein; mmc1.xlsx-S2_Discov_CTRL_vs_T2D-Protein_1
Genes (331): ACAN, ACE2, ACP6, ADAMTS13, ADGRE2, ADGRG2, ADM, AGRP, ALCAM, AMBP, ANG, ANGPT1, ANGPTL1, ANGPTL3, ANGPTL4, ANPEP, AOC3, APLP1, APOM, APP, ARSA, AXL, AZU1, B4GALT1, B4GAT1, BCAM, BOC, C1QTNF1, C2, CA1, CA13, CA2, CA3, CA6, CANT1, CASP3, CCDC80, CCL14, CCL15, CCL16, CCL17, CCL18, CCL2, CCL21, CCL24, CCL3, CCL5, CD163, CD164, CD177, CD1C, CD209, CD2AP, CD300LG, CD4, CD40LG, CD46, CD58, CD69, CD79B, CD84, CD93, CD99L2, CDH1, CDH2, CDH5, CDHR5, CDON, CEACAM8, CFHR5, CGA, CHI3L1, CHIT1, CHL1, CHRDL2, CLEC11A, CLEC14A, CLEC5A, CLSTN2, CLUL1, CNDP1, CNTN1, CNTN4, COCH, COL18A1, COL1A1, COLEC12, COMP, CPA1, CPB1, CR2, CRELD2, CRHBP, CRTAC1, CST3, CST6, CSTB, CTRC, CTSD, CTSF, CTSL, CTSO, CTSZ, CXCL1, CXCL16, DCN, DDC, DKK3, DLK1, DPP4, DSC2, EFEMP1, EGFR, ENG, ENPP2, ENPP7, EPHB4, ESAM, F11, F7, FABP2, FABP4, FAM3C, FAS, FCER2, FCGR2A, FCGR3B, FCN2, FCRL1, FCRL5, FETUB, FSTL3, FUCA1, GAL, GAS6, GDF15, GHRL, GLO1, GP1BA, GRN, GUSB, HAO1, HAVCR1, HAVCR2, HMOX1, HSPG2, ICAM1, ICAM2, ICAM3, IDUA, IGF2R, IGFBP1, IGFBP3, IGFBP6, IGFBP7, IKBKG, IL13RA1, IL16, IL17RA, IL18, IL1R1, IL1R2, IL1RN, IL27, IL36R, IL6R, IL7R, INHBC, ITGA5, ITGB1, ITGB2, KIT, KITLG, KLK6, KYAT1, LAIR1, LAMA4, LEP, LGMN, LILRA5, LILRB1, LILRB2, LILRB5, LPL, LRIG1, LRP11, LTBR, LYVE1, MARCO, MATN2, MB, MBL2, MCFD2, MEGF9, MEPE, MERTK, MET, METRNL, MFGE8, MIF, MMP12, MMP2, MMP3, MMP7, MMP9, MPO, MSMB, MYOC, NADK, NCAM1, NECTIN2, NID1, NID2, NOMO1, NOTCH1, NPDC1, NPTXR, NRP1, OMD, OSMR, P4HB, PAM, PAMR1, PARK7, PCOLCE, PCSK9, PDCD1LG2, PDGFRB, PEAR1, PEBP1, PECAM1, PGF, PGLYRP1, PI3, PILRA, PILRB, PLAUR, PON3, PPIB, PRELP, PROC, PRSS2, PRSS27, PRSS8, PRTN3, PTPRF, PTPRS, PTX3, QDPR, RARRES2, REG1A, REG4, RELT, REN, RETN, RNASE3, ROBO1, ROR1, SAA4, SCARF1, SCGB3A1, SCGB3A2, SDC4, SELE, SELL, SELP, SELPLG, SEMA3F, SEMA7A, SERPINA12, SERPINA5, SERPINA7, SERPINB6, SIGLEC7, SIRPB1, SNAP29, SOD2, SORT1, SOST, SPARCL1, SPINK1, SPINK5, SPINT1, SPINT2, SPON2, SPP1, SRC, ST6GAL1, SUMF2, TCN2, TEK, TF, TFF2, TFF3, TFPI, TGFBI, TGFBR3, TGM2, THBS2, THBS4, THOP1, THPO, TIE1, TIMD4, TIMP1, TIMP4, TINAGL1, TNC, TNFRSF10B, TNFRSF10C, TNFRSF11A, TNFRSF11B, TNFRSF13B, TNFRSF14, TNFRSF1A, TNFRSF1B, TNFSF13B, TPP1, TREML2, TRRAP, TSHB, TYMP, TYRO3, VASN, VCAM1, VCAN, VEGFD, VSIG4, WFIKKN2, XCL1, XG

Column: mmc1.xlsx-S3_Olink_replication-Protein; mmc1.xlsx-S5_Olink_repl_BMI_HbA1c-Protein
Genes (400): ACAN, ACE2, ACP6, ADAMTS13, ADGRE2, ADGRG2, ADM, AGRP, ALCAM, ALDH1A1, AMBP, ANG, ANGPT1, ANGPT2, ANGPTL1, ANGPTL3, ANGPTL4, ANGPTL7, ANPEP, ANXA11, ANXA4, AOC3, APEX1, APLP1, APOM, APP, ARG1, ARSA, AXL, AZU1, B4GALT1, B4GAT1, BAG6, BCAM, BLVRB, BOC, BST1, C1QTNF1, C2, CA1, CA13, CA2, CA3, CA4, CA5A, CA6, CANT1, CASP3, CCDC80, CCL14, CCL15, CCL16, CCL17, CCL18, CCL2, CCL21, CCL24, CCL3, CCL5, CD109, CD163, CD164, CD177, CD1C, CD209, CD2AP, CD300LG, CD4, CD40LG, CD46, CD58, CD59, CD69, CD79B, CD84, CD93, CD99L2, CDH1, CDH2, CDH5, CDHR5, CDON, CEACAM8, CES1, CFHR5, CGA, CHI3L1, CHIT1, CHL1, CHRDL2, CLEC11A, CLEC14A, CLEC5A, CLMP, CLSTN2, CLUL1, CNDP1, CNTN1, CNTN4, COCH, COL18A1, COL1A1, COLEC12, COMP, COMT, CPA1, CPB1, CR2, CRELD2, CRHBP, CRIM1, CRKL, CRTAC1, CST3, CST6, CSTB, CTRC, CTSD, CTSF, CTSH, CTSL, CTSO, CTSZ, CXCL1, CXCL16, DAB2, DAG1, DCN, DDC, DECR1, DEFA1, DIABLO, DKK3, DLK1, DPP4, DPP7, DSC2, EFEMP1, EGFR, ENG, ENO2, ENPP7, ENTPD5, EPHB4, ESAM, F11, F7, FABP2, FABP4, FAM3C, FAP, FAS, FBP1, FCER2, FCGR2A, FCGR3B, FCN2, FCRL1, FCRL5, FETUB, FKBP4, FSTL3, FUCA1, GAL, GAS6, GDF15, GHRL, GLO1, GLRX, GNLY, GP1BA, GP6, GRAP2, GRN, GUSB, HAO1, HAVCR1, HAVCR2, HDGF, HMOX1, HSPG2, HTRA2, ICAM1, ICAM2, ICAM3, IDUA, IGF2R, IGFBP1, IGFBP3, IGFBP6, IGFBP7, IGFBPL1, IKBKG, IL13RA1, IL16, IL17D, IL17RA, IL18, IL1R1, IL1R2, IL1RN, IL27, IL36R, IL4R, IL6, IL6R, IL7R, INHBC, ITGA5, ITGB1, ITGB1BP2, ITGB2, KIT, KITLG, KLK6, KYAT1, LAIR1, LAMA4, LEP, LGMN, LILRA5, LILRB1, LILRB2, LILRB5, LPL, LRIG1, LRP11, LTBR, LYVE1, MARCO, MATN2, MB, MBL2, MCFD2, MEGF9, MEP1B, MEPE, MERTK, MESD, MET, METRNL, MFAP5, MFGE8, MIF, MMP12, MMP2, MMP3, MMP7, MMP9, MPO, MSMB, MYOC, NADK, NCAM1, NECTIN2, NID1, NID2, NOMO1, NOTCH1, NPDC1, NPPB, NPTXR, NRP1, NUDT5, OMD, OSMR, P4HB, PAG1, PAM, PAMR1, PAPPA, PARK7, PARP1, PCOLCE, PCSK9, PDCD1LG2, PDGFRB, PEAR1, PEBP1, PECAM1, PGF, PGLYRP1, PI3, PILRA, PILRB, PLA2G4A, PLA2G7, PLAUR, PLTP, PLXNB2, PON3, PPIB, PPP1R2, PRELP, PROC, PRSS2, PRSS27, PRSS8, PRTN3, PTPN6, PTPRF, PTPRS, PTX3, QDPR, RARRES2, REG1A, REG4, RELT, REN, RETN, RNASE3, ROBO1, ROR1, RTN4R, SAA4, SCARF1, SCGB3A1, SCGB3A2, SDC4, SELE, SELL, SELP, SELPLG, SEMA3F, SEMA7A, SERPINA12, SERPINA5, SERPINA7, SERPINB6, SERPINB8, SFTPD, SIGLEC7, SIRPB1, SLAMF7, SNAP23, SNAP29, SOD1, SOD2, SORT1, SOST, SPARCL1, SPINK1, SPINK5, SPINT1, SPINT2, SPON2, SPP1, SRC, SSC4D, ST6GAL1, STIP1, STK4, SUMF2, TCN2, TEK, TF, TFF2, TFF3, TFPI, TGFBI, TGFBR3, TGM2, THBS2, THBS4, THOP1, THPO, TIE1, TIMD4, TIMP1, TIMP4, TINAGL1, TMSB10, TNC, TNFRSF10A, TNFRSF10B, TNFRSF10C, TNFRSF11A, TNFRSF11B, TNFRSF13B, TNFRSF14, TNFRSF1A, TNFRSF1B, TNFSF13B, TPP1, TREML2, TRRAP, TSHB, TXNDC5, TYMP, TYRO3, USP8, VASN, VCAM1, VCAN, VEGFD, VSIG2, VSIG4, WFIKKN2, XCL1, XG

Column: mmc1.xlsx-S4_Somalogic_replication-Protein; mmc1.xlsx-S6_Soma_repl_BMI_HbA1c-Protein; mmc1.xlsx-S7_Soma_repl_Age_sex_SU_DMmed-Protein
Genes (1126): A2M, ABL1, ABL2, ACAN, ACP1, ACP5, ACVR1B, ACVRL1, ACY1, ADAM12, ADAM9, ADAMTS1, ADAMTS13, ADAMTS15, ADAMTS4, ADAMTS5, ADCYAP1, ADGRG5, ADIPOQ, ADM, ADSL, AFM, AFP, AGER, AGR2, AGRP, AGT, AHSG, AIF1, AIMP1, AIP, AK1, AKR1A1, AKT2, ALCAM, ALDOA, AMN, ANG, ANGPT1, ANGPT2, ANGPT4, ANGPTL3, ANK2, ANP32B, ANXA1, ANXA2, ANXA5, APCS, APOA1, APOB, APOD, APOL1, APOM, APP, AREG, ARG1, ARID3A, ARPP19, ARSA, ARSB, ARTN, ASAH2, ASGR1, ATP5F1B, ATP5PO, AURKA, AURKB, AZU1, B2M, BAD, BCAM, BCAN, BCAR3, BCL2, BCL2A1, BCL2L1, BCL2L2, BDNF, BGLAP, BGN, BID, BIRC3, BIRC5, BIRC7, BMP10, BMP6, BMP7, BMPER, BMPR1A, BMPR2, BMX, BOC, BPI, BRF1, BSG, BST1, BTC, BTK, C1QBP, C1R, C2, C3, C5, C6, C7, C9, CA1, CA10, CA13, CA2, CA3, CA4, CA6, CA7, CADM1, CADM3, CALR, CAMK1, CAMK1D, CAMK2A, CAMK2B, CAMK2D, CAMKK1, CAPG, CASP10, CASP2, CASP3, CAST, CAT, CBX5, CCDC80, CCL1, CCL11, CCL13, CCL14, CCL15, CCL16, CCL17, CCL18, CCL19, CCL2, CCL20, CCL21, CCL22, CCL23, CCL24, CCL25, CCL26, CCL27, CCL28, CCL3, CCL3L1, CCL4L1, CCL5, CCL7, CCL8, CCN2, CCN4, CCN6, CCNB1, CD109, CD163, CD177, CD200, CD200R1, CD207, CD209, CD22, CD226, CD244, CD274, CD300C, CD33, CD36, CD38, CD4, CD40LG, CD47, CD48, CD55, CD59, CD5L, CD63, CD70, CD80, CD83, CD84, CD86, CD93, CDC37, CDC42BPB, CDH1, CDH12, CDH15, CDH2, CDH3, CDH5, CDH6, CDKN1B, CDNF, CDON, CEBPB, CFB, CFC1, CFD, CFH, CFI, CFL1, CFP, CHEK1, CHEK2, CHGA, CHI3L1, CHIT1, CHKB, CHL1, CHRDL1, CHST15, CHST2, CHST6, CKAP2, CKB, CKM, CLC, CLEC11A, CLEC1B, CLEC4M, CLEC7A, CLIC1, CMA1, CMPK1, CNDP1, CNTF, CNTFR, CNTN1, CNTN2, CNTN4, CNTN5, COL18A1, COL23A1, COLEC11, COLEC12, COMMD7, COTL1, CPB2, CPE, CPNE1, CRELD1, CRIPTO, CRISP3, CRK, CRLF2, CRP, CRTAM, CRYZL1, CSF1, CSF1R, CSF2, CSF3, CSK, CSNK2A1, CSRP3, CST1, CST2, CST3, CST4, CST5, CST6, CST7, CTF1, CTLA4, CTSA, CTSB, CTSC, CTSD, CTSF, CTSG, CTSH, CTSS, CTSV, CTSZ, CX3CL1, CXCL1, CXCL10, CXCL11, CXCL12, CXCL13, CXCL16, CXCL5, CXCL6, CXCL8, CXCL9, CYCS, CYP3A4, DAPK2, DBNL, DCN, DCTN2, DCTPP1, DDC, DDR1, DDR2, DDX19B, DHH, DIABLO, DKK1, DKK3, DKK4, DKKL1, DLL1, DLL4, DNAJB1, DNAJC19, DPP7, DSC2, DSC3, DSCAM, DSG1, DUSP3, DYNLL1, DYNLRB1, DYRK3, ECE1, ECM1, EDA, EDA2R, EDAR, EEF1B2, EFNA2, EFNA3, EFNA4, EFNA5, EFNB1, EFNB2, EFNB3, EGF, EGFR, EHMT2, EIF4A3, EIF4EBP2, EIF4G2, EIF4H, EIF5, EIF5A, ELANE, ENG, ENO1, ENO2, ENPP7, ENTPD1, ENTPD3, ENTPD5, EPB41, EPHA10, EPHA2, EPHA5, EPHB2, EPHB4, EPHB6, EPO, EPOR, EPS15L1, ERBB2, ERBB3, ERBB4, EREG, ERP29, ESAM, ESD, ESM1, ESR1, ETHE1, F10, F11, F2, F3, F5, F7, F9, FABP1, FABP3, FABP5, FAM107A, FAM107B, FAM3D, FAP, FAS, FASLG, FCAR, FCER2, FCGR1A, FCGR2B, FCGR3B, FCN1, FCN2, FCN3, FCRL3, FETUB, FGF1, FGF10, FGF12, FGF16, FGF17, FGF18, FGF19, FGF2, FGF20, FGF23, FGF4, FGF5, FGF6, FGF7, FGF8, FGF9, FGFR1, FGFR2, FGFR3, FGFR4, FGG, FGR, FLRT1, FLRT2, FLRT3, FLT3, FLT3LG, FLT4, FN1, FOLH1, FRZB, FST, FSTL1, FSTL3, FUT3, FUT5, FYN, GAPDH, GAS1, GCG, GCKR, GDF11, GDF15, GDF2, GDF9, GDI2, GDNF, GFAP, GFRA1, GFRA2, GFRA3, GH1, GHR, GHRL, GNLY, GNS, GOT1, GP1BA, GP6, GPC2, GPC3, GPC5, GPC6, GPD1, GPI, GPNMB, GPT, GRAP2, GRB2, GREM1, GRK2, GRN, GRP, GSN, GSTA3, GSTP1, GZMA, GZMB, GZMH, H3C1, HAMP, HAPLN1, HAVCR2, HBEGF, HDAC8, HDGFL2, HEMK2, HGF, HHLA2, HIBADH, HIF1A, HINT1, HIPK3, HJV, HK1, HK2, HMGB1, HMGCR, HMGN1, HMOX2, HNRNPA2B1, HNRNPAB, HNRNPK, HP, HPGD, HPX, HS6ST1, HSD17B1, HSD17B10, HSP90AB1, HSPA8, HSPB1, HSPD1, HTRA2, ICAM1, ICAM2, ICAM3, ICAM5, ICOS, ICOSLG, IDE, IDS, IDUA, IFNA2, IFNA7, IFNAR1, IFNB1, IFNG, IFNGR1, IFNGR2, IFNL1, IFNL2, IGF1, IGF1R, IGF2R, IGFBP1, IGFBP4, IGFBP5, IGFBP6, IGFBP7, IL10, IL10RA, IL10RB, IL11, IL12RB1, IL12RB2, IL13, IL13RA1, IL15RA, IL16, IL17A, IL17B, IL17D, IL17F, IL17RA, IL17RB, IL17RC, IL17RD, IL18R1, IL18RAP, IL19, IL1A, IL1B, IL1R1, IL1R2, IL1RAP, IL1RAPL2, IL1RN, IL20, IL20RA, IL22RA1, IL22RA2, IL23R, IL24, IL25, IL27RA, IL2RA, IL2RG, IL3, IL33R, IL34, IL36A, IL36B, IL36R, IL37, IL4, IL4R, IL5, IL5RA, IL6, IL6R, IL6ST, IL7, IL7R, IL9, IMPDH1, IMPDH2, INHBA, INS, INSR, ISG15, ISLR2, ITIH4, JAG1, JAG2, JAK2, JAM2, JAM3, JAML, KAT6A, KDR, KEAP1, KIF23, KIR2DL4, KIR3DL2, KIR3DS1, KIRREL3, KIT, KLK11, KLK12, KLK13, KLK14, KLK3, KLK4, KLK5, KLK6, KLK8, KLKB1, KLRF1, KLRK1, KNG1, KPNA2, KPNB1, KRAS, KREMEN2, KYNU, L1CAM, LAG3, LAYN, LCK, LCMT1, LCORL, LDHB, LDLR, LEP, LEPR, LGALS2, LGALS3, LGALS4, LGALS7, LGALS8, LGALS9, LGMN, LIFR, LILRB1, LILRB2, LIN7B, LMAN2, LMNB1, LPO, LRIG3, LRP1, LRP1B, LRP8, LRPAP1, LRRK2, LRRTM1, LRRTM3, LSAMP, LTA, LTBP4, LTBR, LTF, LUM, LY86, LY9, LYN, LYPD3, LYVE1, MAP2K1, MAP2K2, MAP2K3, MAP2K4, MAPK1, MAPK11, MAPK12, MAPK13, MAPK14, MAPK3, MAPK8, MAPKAPK2, MAPKAPK3, MAPKAPK5, MAPT, MASP1, MATK, MATN2, MATN3, MBD4, MBL2, MCL1, MDH1, MDK, MDM2, MED1, MEPE, MET, METAP1, MFGE8, MIA, MICA, MICB, MIF, MMEL1, MMP1, MMP10, MMP12, MMP13, MMP14, MMP16, MMP17, MMP2, MMP7, MMP8, MMP9, MPL, MPO, MRC1, MRC2, MSLN, MSN, MSR1, MST1, MST1R, MSTN, MUC1, MYBPC1, MYC, NAAA, NAGK, NAMPT, NANOG, NAPA, NBL1, NCAM1, NCK1, NCR1, NCR2, NCR3, NEGR1, NGF, NLGN4X, NME1, NME2, NMT1, NOG, NOTCH1, NOTCH2, NOTCH3, NPPA, NPPB, NR1D1, NRCAM, NRG1, NRG4, NRP1, NRXN1, NRXN3, NSFL1C, NTF4, NTN1, NTN4, NTRK1, NTRK3, NUDCD3, NXPH1, OAS1, OCIAD1, OLFM4, OLR1, OMD, OPCML, OSM, P4HB, PA2G4, PAFAH1B2, PAK3, PAK5, PAK6, PAPPA, PARK7, PCNA, PCSK7, PCSK9, PDCD1LG2, PDE11A, PDE1A, PDE2A, PDE3A, PDE4D, PDE5A, PDE7A, PDE9A, PDGFB, PDGFC, PDGFRA, PDGFRB, PDIA3, PDK1, PDPK1, PDXK, PDXP, PEBP1, PECAM1, PES1, PF4, PFDN5, PGAM1, PGD, PGF, PGK1, PGLYRP1, PGM1, PI3, PIANP, PIGR, PIK3CG, PIM1, PKM, PLA2G10, PLA2G1B, PLA2G2A, PLA2G2E, PLA2G5, PLA2G7, PLAT, PLAU, PLAUR, PLCG1, PLG, PLK1, PLXNB2, PLXNC1, POMC, PON1, POR, POSTN, PPA1, PPBP, PPIA, PPIB, PPID, PPIE, PPP3R1, PPY, PRDX5, PRDX6, PRKACA, PRKCA, PRKCD, PRKCG, PRKCI, PRKCQ, PRKCZ, PRL, PRLR, PROC, PROK1, PRSS1, PRSS2, PRSS22, PRSS27, PRSS3, PRTN3, PSMA1, PSMA2, PSMA6, PSMD7, PSME1, PSME3, PSPN, PTEN, PTGS2, PTH, PTHLH, PTK2, PTK6, PTN, PTPN1, PTPN11, PTPN2, PTPN6, PYY, RAC1, RAC3, RAD51, RAN, RARRES2, RASA1, RB1, RBM39, RBP4, REG1A, REG4, RELT, REN, RET, RETN, RGMA, RGMB, RNASEH1, RNF43, ROBO2, ROBO3, ROR1, RPS27A, RPS3, RPS3A, RPS6KA3, RPS6KA5, RPS7, RPSA, RSPO2, RSPO3, RSPO4, RTN4R, RXFP1, S100A12, S100A4, S100A6, S100A7, S100A9, SAA1, SCARB2, SCARF1, SCARF2, SCGB2A1, SCT, SECTM1, SELE, SELL, SELP, SEMA3A, SEMA3E, SEMA5A, SEMA6A, SEMA6B, SERPINA10, SERPINA3, SERPINA4, SERPINA5, SERPINA6, SERPINA7, SERPINC1, SERPIND1, SERPINE1, SERPINE2, SERPINF1, SERPINF2, SERPING1, SET, SFN, SGTA, SHBG, SHC1, SHH, SIGLEC1, SIGLEC14, SIGLEC6, SIGLEC7, SIGLEC9, SIRPA, SIRT2, SKP1, SLAMF7, SLC25A18, SLITRK1, SLITRK5, SLPI, SMAD2, SMAD3, SMOC1, SNAP25, SNRPF, SNX4, SOD1, SOD2, SOD3, SORCS2, SOST, SPARC, SPARCL1, SPHK1, SPHK2, SPINT2, SPOCK1, SPOCK2, SPON1, SPP1, SPTAN1, SRC, SSRP1, SST, STAB2, STAT3, STAT6, STC1, STIP1, STK16, STK17B, STX1A, SUMO3, SYNCRIP, TACSTD2, TAGLN2, TBP, TEC, TEK, TF, TFF1, TFF2, TFF3, TFPI, TG, TGFB1, TGFB2, TGFB3, TGFBI, TGFBR2, TGFBR3, TGM3, THBS2, THBS4, THPO, TIE1, TIMP1, TIMP2, TIMP3, TK1, TKT, TLR2, TLR4, TMPRSS15, TNC, TNF, TNFAIP6, TNFRSF10A, TNFRSF10B, TNFRSF10D, TNFRSF11A, TNFRSF11B, TNFRSF12A, TNFRSF13B, TNFRSF13C, TNFRSF14, TNFRSF17, TNFRSF18, TNFRSF19, TNFRSF1A, TNFRSF1B, TNFRSF21, TNFRSF6B, TNFRSF8, TNFRSF9, TNFSF11, TNFSF12, TNFSF13B, TNFSF14, TNFSF15, TNFSF18, TNFSF4, TNFSF8, TNFSF9, TNNI2, TNNI3, TNNT2, TOP1, TP53, TPI1, TPM1, TPM2, TPO, TPSB2, TPSG1, TPT1, TSLP, TXNDC12, TYK2, TYMS, TYRO3, UBB, UBC, UBE2G2, UBE2I, UBE2L3, UBE2N, UCHL1, UFC1, UFM1, ULBP1, ULBP2, ULBP3, UNC5C, UNC5D, USP25, VAV1, VEGFA, VEGFC, VEGFD, VIP, VSIR, VTN, VWF, WFIKKN1, WFIKKN2, WIF1, WNK3, WNT7A, XCL1, XPNPEP1, XRCC6, YES1, YWHAB, YWHAE, YWHAQ, YWHAZ, ZAP70, ZNRF3

Column: mmc2.docx-3-Unnamed_0; mmc2.docx-4-Unnamed_0; mmc2.docx-6-Men_n_54
Genes (58): ADGRE2, ADGRG2, ALCAM, ANPEP, AOC3, BCAM, CCL15, CD300LG, CD58, CD93, CDH2, CDH5, CDON, CHRDL2, CNTN1, CNTN4, COL1A1, COMP, DLK1, DPP4, ENPP7, FAM3C, FCGR3B, FCN2, FETUB, FUCA1, GDF15, HAO1, ICAM1, IGF2R, IL18, ITGB2, LDLR, LEP, LTBR, MERTK, OMD, PGF, PON3, REG1A, REG4, SAA4, SELE, SELL, SEMA7A, SERPINA12, SIGLEC7, SPINK1, SPP1, TF, TFF3, TFPI, THBS4, THOP1, TIE1, TIMD4, TYRO3, VCAN

Column: mmc2.docx-7-Unnamed_0
Genes (10): CD93, CDH5, CNTN1, GDF15, NOTCH3, OMD, REG1A, REG4, TFF3, THBS4
